Paper: PMC9482177
Gene lists read by software from the paper's tables and supplementary files (Rummagene). Names were converted to human gene symbols, whatever the organism studied; row order is not kept.

Column: 13293_2022_Article_459.nxml--HGNC_gene_symbol
Caption: better characterized PAR, is located at the ends of Xp/Yp and contains at least **2**  Gene symbols and full gene names of all transcripts mentionedARHGEF9ARMCX3ARMCX6ASMTLBMPR2BRCC3BSGC1QTNF1CANT1CAPN6CCL13CCL3CCL4CCRL2CD99CD99P1CDC34CHMCIRBPCOL1A1COL4A1COX6B1CSF1CXCL8CYB561A3DDX3XDDX3YECH1EGFL6EID2EIF1AXEIF1AYEIF2S3ENGERBB2FAUFCGBPFN1GAAGLAGPR108GPR137HDAC8HLA-CHSPA4HSPA5IFNGIL10IL1BIL1RL2IL36RNIL6INSRIQSEC2ITGA5ITGB8KDM5CKDM5DKDM6ALAMA1LAMB1LGALS13LGALS14LSM7MAGEA4MAOAMRPL54MXRA5NDUFA11NLGN4YNUDT10OFD1OGTPCDH11YPORCNPSG8PUDPRABAC1RBM41RGS1RPS4XRPS4Y1SCYL1SLC16A3SMARCA1SMC1ASMSSPP1STSTBL1YTGFB1THOC2TIMP2TMEM164TMEM258TMSB4XTMSB4YTNCTNFTRAPPC2USP9YUTYVAMP7VPS51WNT3AYIF1AYIPF6ZFXZFYZMAT1ZRSR2
Genes (110): RPS4X MXRA5 CXCL8 FCGBP INSR GLA ENG ERBB2 COX6B1 LAMA1 SCYL1 ITGB8 COL4A1 EIF1AY C1QTNF1 GPR137 OFD1 TMEM258 EID2 KDM6A OGT NLGN4Y KDM5C GPR108 TBL1Y RABAC1 LSM7 LAMB1 ZMAT1 ZFX IL1B FAU HSPA4 UTY BSG RBM41 MRPL54 TMEM164 SPP1 SMARCA1 CCL13 BRCC3 IQSEC2 FN1 IFNG ARHGEF9 VAMP7 PSG8 TGFB1 CSF1 HDAC8 IL10 CIRBP ECH1 CD99 TMSB4X ARMCX6 THOC2 SMS RPS4Y1 EGFL6 COL1A1 NDUFA11 TMSB4Y CCL3 LGALS13 ASMTL HLA-C MAGEA4 IL6 KDM5D IL36R NUDT10 LGALS14 PCDH11Y TRAPPC2 CYB561A3 YIF1A WNT3A DDX3X EIF1AX PUDP SMC1A DDX3Y MAOA CCL4 IL36RN STS ZRSR2 ARMCX3 ZFY EIF2S3 CAPN6 VPS51 PORCN ITGA5 RGS1 TNF TIMP2 SLC16A3 TNC YIPF6 CHM CCRL2 CANT1 BMPR2 HSPA5 GAA USP9Y CDC34
